Paper: PMC12797820
Source: Rummagene, which extracts columns of genes from supplementary tables. Genes are given as human symbols even where the study used another organism, and not in the table's order.

Column: 12935_2025_4103_MOESM4_ESM.xlsx-Sheet1-Gene
Genes (7): ANGPT1, ANGPT2, GAPDH, MEF2C, PDGFA, PGF, VEGFA

Column: 12935_2025_4103_MOESM8_ESM.csv--gene
Genes (2294): A2M, A4GALT, AASS, ABCA1, ABCA10, ABCA6, ABCA8, ABCA9, ABCC9, ABHD2, ABHD5, ABI3BP, ABL1, ABL2, ABLIM1, ABTB1, ACAN, ACKR3, ACSL3, ACSL4, ACTA2, ACTB, ACTG1, ACTG2, ACTN1, ACTN4, ACTR2, ACTR3, ACVRL1, ACYP1, ADAM12, ADAM17, ADAMTS1, ADAMTS2, ADAMTS4, ADAMTS5, ADAMTS8, ADAMTS9, ADAMTSL4, ADAP2, ADARB1, ADCY3, ADCY6, ADD3, ADGRA2, ADGRD1, ADGRE5, ADGRF5, ADGRL2, ADGRL4, ADH1B, ADH5, ADI1, ADIRF, ADISSP, ADK, ADM, ADRA2A, AEBP1, AFAP1, AFDN, AFF4, AGT, AHNAK, AHR, AIG1, AK1, AK5, AKAP1, AKAP12, AKAP9, AKR1A1, AKR1B1, AKR1C1, AKR1C2, AKR1C3, ALDH1A1, ALDH1A2, ALDH1A3, ALDH2, ALDH7A1, ALKBH7, ALPL, AMD1, AMOTL2, ANAPC16, ANGPT1, ANGPT2, ANGPTL1, ANGPTL2, ANGPTL4, ANK2, ANKH, ANKRD28, ANKRD29, ANKRD35, ANKRD36C, ANKRD65, ANO1, ANP32B, ANTXR1, ANTXR2, ANXA1, ANXA2, ANXA3, ANXA4, ANXA5, ANXA6, AOC3, AOPEP, APCDD1, APLP2, APOD, APOE, APOL1, APOLD1, APP, AQP1, ARAP1, ARC, ARF4, ARGLU1, ARHGAP1, ARHGAP10, ARHGAP15, ARHGAP17, ARHGAP18, ARHGAP21, ARHGAP24, ARHGAP29, ARHGAP42, ARHGAP6, ARHGDIB, ARHGEF17, ARHGEF7, ARID5A, ARID5B, ARL1, ARL4A, ARL4C, ARL4D, ARL5A, ARL6IP1, ARL6IP5, ARPC1A, ARPC1B, ARPC2, ARPC3, ARPC5, ARRDC3, ASAH1, ASAP1, ASPN, ATF3, ATP13A3, ATP1A1, ATP1A2, ATP1B1, ATP1B2, ATP1B3, ATP2A2, ATP5F1A, ATP5F1B, ATP5F1D, ATP5F1E, ATP5IF1, ATP5MC2, ATP5MC3, ATP5MG, ATP5MK, ATP5PD, ATP5PO, ATP6V0C, ATP6V0E1, ATRAID, AUTS2, AVPR1A, AXL, B2M, B3GNT2, B4GALT1, BACC1, BACE1, BACE2, BACH1, BAG2, BAG3, BAIAP2, BAMBI, BARX1, BASP1, BATF3, BAX, BAZ1A, BBLN, BCAM, BCL2, BCL2L1, BCL6, BDH2, BDKRB1, BDKRB2, BEX3, BGLAP, BGN, BHLHE40, BHLHE41, BICC1, BICD1, BIRC2, BLOC1S1, BLOC1S2, BMP2, BMP4, BMP8A, BMPR2, BNC2, BOC, BORCS7, BPGM, BRD2, BRI3, BST2, BTF3, BTG1, BTG2, BTG3, BZW1, C11orf96, C12orf57, C12orf75, C16orf89, C1QTNF1, C1QTNF2, C1QTNF4, C1QTNF7, C1R, C1S, C1orf21, C1orf54, C2, C3, C3orf70, C5orf24, C6orf62, C7, CACHD1, CACNA1H, CACNB2, CADM1, CALCRL, CALD1, CALM1, CALM2, CALM3, CALR, CALU, CAMK2D, CAMK2G, CAMK2N1, CAMSAP2, CAMTA1, CAP1, CAP2, CAPG, CAPN2, CAPN6, CAPZB, CARD19, CASQ2, CAST, CAV1, CAV2, CAVIN2, CAVIN3, CBR3, CCDC102B, CCDC107, CCDC3, CCDC71L, CCDC80, CCK, CCL11, CCL2, CCL26, CCL8, CCN1, CCN2, CCN3, CCN4, CCN5, CCNA1, CCND1, CCND2, CCNI, CCNL1, CCPG1, CCR10, CCT3, CCT5, CCT6A, CCT8, CD109, CD151, CD200, CD248, CD276, CD302, CD34, CD36, CD44, CD47, CD55, CD59, CD74, CD81, CD83, CD9, CD99, CDC42EP3, CDC42EP4, CDC42EP5, CDH11, CDH13, CDH6, CDK14, CDK2AP1, CDK6, CDKN1A, CDKN1B, CDKN1C, CDKN2A, CDKN2B, CDO1, CDS2, CDV3, CEBPB, CEBPD, CELF2, CEMIP, CEMIP2, CEP126, CEP170, CERCAM, CERK, CFB, CFD, CFH, CFI, CFL1, CFL2, CH25H, CHCHD10, CHCHD2, CHD1, CHD9, CHIC2, CHMP1B, CHMP4A, CHN1, CHODL, CHORDC1, CHPF, CHRDL1, CHSY1, CHURC1, CILP2, CISD3, CITED4, CKAP4, CLDN1, CLDN11, CLEC11A, CLEC14A, CLEC2B, CLEC3B, CLIC1, CLIC4, CLK1, CLMN, CLMP, CLU, CMBL, CMKLR1, CMTM3, CMTM4, CMYA5, CNKSR3, CNN1, CNN2, CNN3, CNNM2, CNTN1, COBLL1, COL10A1, COL11A1, COL12A1, COL14A1, COL15A1, COL16A1, COL18A1, COL1A1, COL1A2, COL27A1, COL3A1, COL4A1, COL4A2, COL5A1, COL5A2, COL5A3, COL6A1, COL6A2, COL6A3, COL8A1, COL8A2, COLEC12, COLGALT2, COMP, COMT, COPZ2, CORO1B, COX14, COX17, COX20, COX4I1, COX4I2, COX5B, COX6A1, COX6B1, COX6C, COX7A1, COX7A2, COX7B, COX7C, COX8A, COXFA4, COXFA4L2, CP, CPE, CPED1, CPM, CPQ, CPXM1, CPXM2, CRABP1, CRABP2, CREB3L1, CREB5, CREM, CRIM1, CRIP1, CRIP2, CRISPLD1, CRISPLD2, CRTAC1, CRTC3, CRY1, CRYAB, CRYBG3, CSGALNACT2, CSNK1E, CSPG4, CSRNP1, CSRNP3, CSRP1, CSRP2, CST3, CSTB, CTDSPL, CTHRC1, CTNNAL1, CTNNB1, CTNNBL1, CTSB, CTSC, CTSD, CTSF, CTSH, CTSK, CTSL, CTSZ, CUL4B, CXCL1, CXCL12, CXCL14, CXCL2, CXCL3, CXCL8, CYB5A, CYB5D1, CYB5R3, CYBRD1, CYC1, CYCS, CYFIP2, CYGB, CYLD, CYP1B1, CYP26B1, CYP7B1, CYS1, CYSTM1, CYTL1, DAAM2, DAB2, DACT3, DAP, DBNDD2, DCBLD2, DCDC2, DCHS1, DCLK1, DCN, DDAH1, DDAH2, DDIT4, DDX17, DDX21, DDX3X, DDX3Y, DDX5, DEGS1, DEK, DENND3, DEPP1, DESI2, DGKH, DHRS3, DIAPH2, DICER1, DIO2, DIPK2A, DIRAS3, DKK2, DKK3, DLC1, DLX2, DLX5, DMD, DMPK, DNAJA1, DNAJA4, DNAJB1, DNAJB4, DNAJB6, DNAJC1, DNM1, DOCK10, DOCK8, DOK5, DPP7, DPT, DPYSL2, DPYSL3, DSE, DSEL, DSP, DST, DSTN, DUSP1, DUSP5, DUSP6, DYNC1I2, DYNLL1, DYNLT3, DYRK3, EBF1, EBF2, ECE1, ECM1, ECRG4, EDIL3, EDNRA, EDNRB, EEA1, EEF1A1, EEF1B2, EEF1D, EEF1G, EFEMP1, EFEMP2, EFHD1, EFHD2, EFNA1, EFNA5, EGFL6, EGFL8, EGFLAM, EGFR, EGLN3, EGR1, EGR2, EGR3, EHD2, EID1, EIF1, EIF2S3, EIF3D, EIF3E, EIF3G, EIF3H, EIF3J, EIF3K, EIF4A1, EIF4A3, EIF5, ELK3, ELL2, ELN, ELOVL5, EMCN, EMID1, EMILIN1, EMP1, EMP2, EMP3, ENAH, ENC1, ENDOD1, ENG, ENPEP, ENPP1, ENPP2, ENSA, ENTPD1, EPAS1, EPB41L1, EPB41L3, EPHA3, EPHB6, EPHX1, EPN2, EPS8, EPSTI1, ERAP2, ERLEC1, ERRFI1, ESAM, ESD, ETF1, ETHE1, ETS1, ETS2, ETV1, EVA1A, EVI2A, EZH2, EZR, F10, F2R, F2RL2, F3, FABP4, FABP5, FADS3, FAM107A, FAM107B, FAM114A1, FAM133B, FAM13C, FAM162B, FAM180A, FAM20A, FAM20C, FAM229B, FAM241A, FAM3C, FAM43A, FAP, FARP1, FAT1, FAT4, FAU, FBLIM1, FBLN1, FBLN2, FBLN5, FBN1, FBN2, FBXL13, FBXO11, FBXO32, FCGRT, FDX1, FEZ1, FGD4, FGF18, FGF7, FGFR1, FGFR3, FGL2, FHL1, FHL2, FHL3, FHL5, FHOD3, FIBIN, FILIP1, FILIP1L, FKBP10, FKBP11, FKBP14, FKBP1A, FKBP4, FKBP5, FKBP7, FKBP9, FLNA, FLNB, FLRT2, FMNL2, FMO1, FMO2, FMO3, FMOD, FN1, FNBP1, FNDC1, FNDC3A, FNDC3B, FNIP2, FOS, FOSB, FOSL2, FOXC1, FOXC2, FOXD1, FOXN3, FOXO1, FOXO3, FOXP1, FOXS1, FRMD3, FRMD4A, FRMD6, FRY, FRZB, FSCN1, FST, FSTL1, FSTL3, FTH1, FTL, FUS, FUT8, FXYD1, FXYD5, FXYD6, FYN, FZD1, FZD2, FZD3, FZD7, FZD8, GABARAP, GABARAPL1, GABARAPL2, GABRB2, GADD45A, GADD45B, GADD45G, GADD45GIP1, GALNT1, GALNT10, GALNT15, GALNT16, GALNT5, GAMT, GAPDH, GAS1, GAS6, GAS7, GASK1B, GATA2, GBP4, GCHFR, GDF10, GDF15, GEM, GFPT2, GFRA1, GGT5, GJA1, GJA4, GJC1, GLG1, GLI3, GLIPR1, GLIS2, GLIS3, GLRX5, GLT8D1, GLT8D2, GLUL, GMFG, GNAS, GNG11, GOLGA2, GOLGA4, GOLIM4, GOLM1, GOLM2, GPC1, GPC3, GPC6, GPM6B, GPNMB, GPR20, GPR4, GPR68, GPRC5A, GPRC5B, GPRC5C, GPRIN3, GPX3, GPX4, GPX8, GREM1, GREM2, GRK5, GSC, GSN, GSTP1, GTF2I, GUCY1A1, GUCY1A2, GUCY1B1, GUK1, GXYLT2, H1-0, H1-10, H2AJ, H2AX, H2AZ1, H3-3B, H4C3, H6PD, HACD1, HACD3, HAPLN1, HAS2, HBEGF, HCFC1R1, HDAC9, HDLBP, HECTD2, HEG1, HELLS, HERPUD1, HES1, HES4, HEXA, HEXB, HEXIM1, HEY1, HEY2, HEYL, HGF, HIC1, HIF1A, HIGD1B, HINT1, HIP1, HIPK2, HLA-A, HLA-B, HLA-C, HLA-DPA1, HLA-DPB1, HLA-DRA, HLA-DRB1, HLA-E, HLA-F, HMCN1, HMGA1, HMGN1, HMOX1, HNRNPA1, HNRNPA2B1, HNRNPA3, HNRNPC, HNRNPDL, HNRNPH1, HNRNPU, HOMER1, HOPX, HOXB2, HRC, HS6ST1, HSD11B1, HSD3B7, HSDL2, HSP90AA1, HSP90AB1, HSP90B1, HSPA1A, HSPA1B, HSPA2, HSPA5, HSPA6, HSPA8, HSPB1, HSPB2, HSPB6, HSPB8, HSPD1, HSPE1, HSPG2, HSPH1, HTRA1, HTRA3, ICAM1, ID1, ID2, ID3, ID4, IDH3G, IDS, IER3, IER5, IER5L, IFI16, IFI27, IFI30, IFI6, IFIT3, IFITM1, IFITM2, IFITM3, IFNGR2, IFRD1, IFT20, IGF1, IGFBP2, IGFBP3, IGFBP4, IGFBP5, IGFBP6, IGFBP7, IL11, IL17RD, IL1R1, IL32, IL33, IL34, IL6, IL6ST, ILK, INAFM1, ING1, INHBA, INMT, INPP4B, INPP5A, INTS6, IQGAP1, IQGAP2, IRAG1, IRF1, IRF2BPL, IRS2, IRX3, IRX5, ISG15, ISG20, ISLR, ISYNA1, ITGA1, ITGA10, ITGA11, ITGA3, ITGA4, ITGA7, ITGA8, ITGB1, ITGB1BP1, ITGB5, ITGBL1, ITIH3, ITIH5, ITM2A, ITM2B, ITM2C, ITPR1, ITPR2, ITPRIP, ITPRIPL2, IVNS1ABP, JADE1, JAG1, JAK1, JAM2, JAM3, JCAD, JDP2, JMJD1C, JMJD6, JTB, JUNB, JUND, JUP, KANK2, KCNAB1, KCNE4, KCNJ8, KCNK1, KCNK2, KCNMA1, KCNMB1, KCTD12, KDELR2, KDELR3, KDM5B, KDM6B, KDM7A, KDSR, KIAA0040, KIAA0930, KIAA1217, KIAA1755, KIF1B, KIFAP3, KLF10, KLF11, KLF2, KLF3, KLF4, KLF6, KLF9, KLHDC8B, KLHL21, KLHL23, KNOP1, KPNA2, KPNA4, KREMEN1, KRT10, KRT17, KRT18, KRT19, KRT8, KTN1, LAMA2, LAMA3, LAMA5, LAMB1, LAMB2, LAMP2, LAMP5, LAMTOR4, LAP3, LAPTM4A, LAPTM4B, LARP6, LASP1, LATS2, LAYN, LBH, LDB3, LDHA, LDHB, LDLR, LEPR, LGALS1, LGALS3, LGALS3BP, LGALSL, LGI4, LHFPL2, LHFPL6, LHX8, LIF, LIMA1, LIMCH1, LIMS2, LIN7A, LINGO1, LITAF, LMAN1, LMCD1, LMNA, LMO4, LMO7, LMOD1, LOX, LOXL1, LPAR1, LPAR6, LPL, LPP, LRIG1, LRP1, LRP11, LRRC15, LRRC17, LRRC32, LRRC8A, LRRFIP1, LRRN4CL, LSAMP, LSP1, LTBP1, LTBP2, LTBP3, LTBP4, LUM, LURAP1L, LUZP1, LXN, LY6E, LYPD1, LYPD3, LYSMD2, LZTS1, MAB21L2, MACF1, MAF, MAFB, MAFF, MAGED1, MAGED2, MAN1A1, MAN1C1, MAN2A1, MANF, MAOA, MAP1A, MAP1B, MAP1LC3A, MAP1LC3B, MAP2, MAP2K3, MAP3K2, MAP3K20, MAP3K7CL, MAP3K8, MAP4, MAP4K4, MAP4K5, MAP7D3, MAPK6, MAPKAPK2, MAPRE2, MARCHF2, MARCKS, MARCKSL1, MARVELD1, MAT2A, MATN2, MATN3, MBOAT2, MBP, MCAM, MCC, MCL1, MCUB, MDFI, MDFIC, MDH2, MDK, MED13, MED13L, MEDAG, MEF2A, MEF2C, MEF2D, MEGF10, MEGF6, MEOX1, MEOX2, MEST, METRNL, MFAP2, MFAP4, MFAP5, MFGE8, MFSD1, MGARP, MGLL, MGMT, MGP, MGST1, MGST3, MICAL2, MICOS10, MICOS13, MID1, MID1IP1, MIDEAS, MIDN, MIF, MINDY2, MIS18BP1, MLF1, MLLT11, MLXIP, MMD, MME, MMP11, MMP13, MMP14, MMP16, MMP19, MMP2, MMP28, MN1, MOCS1, MOXD1, MPRIP, MPZL1, MRAS, MRC2, MRGPRF, MRPL32, MRPL34, MRPS24, MRPS6, MRTFB, MSC, MSI2, MSN, MSRB3, MSX1, MT-ATP6, MT-ATP8, MT-CO1, MT-CO2, MT-CO3, MT-CYB, MT-ND1, MT-ND2, MT-ND3, MT-ND4, MT-ND4L, MT-ND5, MT1A, MT1E, MT1F, MT1M, MT1X, MT2A, MTHFD2, MTUS1, MUSTN1, MXI1, MXRA5, MXRA7, MXRA8, MYADM, MYC, MYDGF, MYH10, MYH11, MYH9, MYL12A, MYL12B, MYL6, MYL9, MYLIP, MYLK, MYO1B, MYO1D, MYO1E, MYOCD, MYOM1, NAA50, NACA, NAF1, NAMPT, NAP1L1, NASP, NAV1, NAXE, NBEAL1, NBL1, NCAM1, NCK2, NCKAP5, NCOA7, NCOR2, NCS1, NDRG1, NDRG2, NDUFA1, NDUFA13, NDUFA7, NDUFB1, NDUFB10, NDUFB11, NDUFB2, NDUFB7, NDUFB8, NDUFB9, NDUFS2, NDUFS5, NDUFS6, NDUFS7, NDUFS8, NDUFV2, NECAB1, NEDD4, NEDD4L, NEDD9, NEGR1, NES, NET1, NEURL1B, NEXN, NFASC, NFAT5, NFATC1, NFATC2, NFATC4, NFE2L2, NFIA, NFIB, NFIC, NFIL3, NFIX, NFKB1, NFKBIA, NFKBIZ, NGFR, NHERF2, NIBAN1, NICOL1, NID1, NINJ1, NINJ2, NKD2, NMD3, NME2, NNMT, NOL3, NOS1AP, NOTCH2, NOTCH3, NOVA1, NOX4, NPC2, NPDC1, NPM1, NPPC, NPR3, NR2F1, NR2F2, NR4A1, NR4A2, NR4A3, NRARP, NREP, NRGN, NRP1, NRP2, NRXN2, NT5DC2, NT5E, NTM, NTN4, NTRK2, NTRK3, NUCB1, NUCB2, NUCLEOLIN, NUDT4, NUFIP2, NUMBL, NUP153, NUPR1, NUTF2, NXN, OAF, OAZ1, OAZ2, ODC1, OGFRL1, OGN, OLFM2, OLFML2A, OLFML2B, OLFML3, OMD, OR51E1, OS9, OSBPL1A, OSR2, OSTC, OTULINL, OXTR, P2RY14, P3H3, P4HA1, P4HB, PABPC1, PACSIN2, PAG1, PALLD, PALM, PALM2AKAP2, PALMD, PAM, PAPLN, PAPPA, PARD3B, PARD6G, PARM1, PARP14, PARVB, PAWR, PAX9, PBX3, PCDH1, PCDH18, PCDH7, PCF11, PCOLCE, PCOLCE2, PCSK1N, PCSK5, PDCD10, PDCD4, PDCL3, PDE10A, PDE1A, PDE3A, PDE4D, PDE4DIP, PDE5A, PDE7B, PDE8B, PDGFA, PDGFB, PDGFC, PDGFD, PDGFRA, PDGFRB, PDGFRL, PDHB, PDIA3, PDIA4, PDIA6, PDK4, PDLIM1, PDLIM2, PDLIM3, PDLIM4, PDLIM5, PDLIM7, PDPN, PDXK, PDZRN4, PEAK1, PEBP1, PELO, PENK, PER2, PERP, PFDN4, PFDN5, PFKFB3, PFN1, PFN2, PGF, PGM1, PGM2L1, PGM3, PGRMC1, PHACTR2, PHC2, PHLDA1, PHLDA2, PHLDA3, PHLDB1, PHLDB2, PHPT1, PI16, PICALM, PID1, PIEZO2, PIK3R1, PIM1, PIM3, PITPNC1, PKIG, PKM, PLA2G2A, PLA2R1, PLAAT3, PLAAT4, PLAC9, PLAGL1, PLAU, PLAUR, PLBD1, PLCB4, PLCE1, PLCL1, PLD3, PLEC, PLEKHA5, PLEKHG2, PLEKHG3, PLEKHH2, PLEKHH3, PLEKHO1, PLIN3, PLK2, PLK3, PLN, PLOD2, PLP1, PLP2, PLPP1, PLPP3, PLPP4, PLPPR4, PLS3, PLSCR4, PLTP, PLXDC1, PLXDC2, PLXNA2, PLXNC1, PLXND1, PMAIP1, PMEPA1, PMP22, PNP, PNRC1, PODN, PODNL1, POLR2L, POMP, POSTN, PPDPF, PPFIA2, PPFIBP1, PPIA, PPIB, PPIC, PPM1L, PPP1CB, PPP1CC, PPP1R10, PPP1R12A, PPP1R12B, PPP1R12C, PPP1R14A, PPP1R14B, PPP1R15A, PPP1R15B, PPP2R3A, PPP3CA, PRDX1, PRDX2, PRDX4, PRDX5, PRELP, PREX2, PRG4, PRICKLE1, PRKAR1A, PRKG1, PRLR, PRNP, PROCR, PROS1, PRR5, PRRX1, PRRX2, PRSS23, PRXL2A, PRXL2C, PSAP, PSD3, PSMA7, PSMB1, PSMB6, PSMD4, PSMD8, PSME1, PSME2, PTEN, PTGDS, PTGER3, PTGER4, PTGFR, PTGFRN, PTGIR, PTGIS, PTGS2, PTH1R, PTHLH, PTK2, PTK7, PTMA, PTN, PTP4A2, PTP4A3, PTPN13, PTPN14, PTPRD, PTPRE, PTPRF, PTPRG, PTPRM, PTS, PTTG1IP, PTX3, PXDC1, PXDN, PYCR1, RAB13, RAB23, RAB2A, RAB31, RAB3IL1, RABGAP1, RABGAP1L, RABGEF1, RACK1, RAD21, RAD23A, RAI14, RAMP1, RAMP2, RAMP3, RANBP2, RAP2A, RAPGEF5, RAPH1, RARRES1, RARRES2, RASAL2, RASD1, RASGRF2, RASGRP2, RASL11A, RASL12, RASSF2, RASSF4, RASSF8, RBBP6, RBM24, RBM3, RBMS3, RBP1, RBPMS, RBPMS2, RCAN1, RCAN2, RCN1, RCN3, RCSD1, RDH10, RECK, REEP3, REL, RELL1, REM1, RERG, RERGL, RESF1, RFLNB, RFTN1, RGCC, RGL1, RGN, RGS16, RGS2, RGS3, RGS4, RGS5, RHBDD2, RHOB, RHOBTB3, RHOC, RHOJ, RHOQ, RHOU, RIN2, RLF, RNASE4, RNASEH2C, RNASEK, RNASET2, RND3, RNF144A, RNF149, RNF150, RNF152, RNH1, ROBO1, ROBO2, ROCK1, ROCK2, ROR2, RORA, RORB, RPL10, RPL10A, RPL11, RPL12, RPL13, RPL13A, RPL14, RPL15, RPL17, RPL18, RPL18A, RPL19, RPL21, RPL22, RPL23, RPL23A, RPL24, RPL26, RPL27, RPL27A, RPL28, RPL29, RPL3, RPL30, RPL31, RPL32, RPL34, RPL35, RPL35A, RPL36, RPL36A, RPL36AL, RPL37A, RPL38, RPL39, RPL41, RPL5, RPL6, RPL7, RPL7A, RPL8, RPL9, RPLP0, RPLP1, RPLP2, RPS10, RPS11, RPS12, RPS13, RPS14, RPS15, RPS15A, RPS16, RPS17, RPS18, RPS19, RPS2, RPS20, RPS21, RPS23, RPS24, RPS25, RPS26, RPS27, RPS27A, RPS28, RPS29, RPS3, RPS3A, RPS4X, RPS4Y1, RPS5, RPS6, RPS6KA3, RPS7, RPS8, RPS9, RPSA, RRAD, RRAS, RRBP1, RSPO3, RSRC2, RSRP1, RSU1, RTL8A, RTN4, RUNX1, RUNX2, RUNX3, RYBP, RYK, S100A10, S100A11, S100A13, S100A16, S100A4, S100A6, S1PR3, SAA1, SAMD11, SAMD4A, SAMD5, SAMHD1, SASH1, SAT1, SATB2, SAV1, SBDS, SBSPON, SCARA3, SCARA5, SCG2, SCIN, SCN7A, SCPEP1, SCX, SDC1, SDC2, SDC3, SDC4, SDCBP, SDF4, SEC31A, SEC61A1, SEC62, SECTM1, SELENBP1, SELENOK, SELENOM, SELENOP, SELENOW, SEM1, SEMA3C, SEMA3D, SEMA4A, SEMA5A, SEPHS2, SEPTIN11, SEPTIN4, SEPTIN7, SERF2, SERP1, SERPINA3, SERPINB6, SERPINB9, SERPINE1, SERPINE2, SERPINF1, SERPING1, SERPINH1, SERPINI1, SERTAD1, SERTAD2, SERTAD4, SERTM1, SESN3, SESTD1, SET, SFPQ, SFRP1, SFRP2, SFRP4, SGCA, SGCB, SGCD, SGIP1, SGK1, SGMS2, SH2D3C, SH3BGRL, SH3BGRL3, SH3BP4, SH3BP5, SH3D19, SH3KBP1, SH3PXD2A, SH3PXD2B, SH3RF1, SH3TC1, SHISA2, SHISAL1, SHOX2, SIK2, SIX1, SIX2, SKI, SKIL, SLC12A2, SLC16A3, SLC19A2, SLC1A3, SLC1A5, SLC20A1, SLC25A3, SLC25A37, SLC25A4, SLC25A5, SLC25A6, SLC29A1, SLC2A3, SLC30A1, SLC38A10, SLC38A11, SLC38A2, SLC39A14, SLC39A6, SLC39A7, SLC3A2, SLC40A1, SLC44A1, SLC4A7, SLC5A3, SLC6A1, SLC6A6, SLC7A2, SLC7A8, SLCO1C1, SLCO3A1, SLIT2, SLIT3, SLK, SLMAP, SLPI, SMAD7, SMAD9, SMAP2, SMARCA2, SMARCD3, SMC6, SMCO4, SMIM10, SMIM12, SMIM14, SMIM3, SMOC1, SMOC2, SMTN, SMURF2, SNAI1, SNAI2, SNCG, SNED1, SNF8, SNRK, SNRPB, SNTA1, SNTB2, SNX6, SNX9, SOCS1, SOCS3, SOD2, SOD3, SON, SORBS1, SORBS2, SORBS3, SORT1, SOX13, SOX4, SOX5, SOX6, SOX9, SPAG9, SPARC, SPARCL1, SPART, SPATS2L, SPECC1, SPHK1, SPINT2, SPOCD1, SPOCK1, SPON1, SPON2, SPRY1, SPRY2, SPSB1, SPTAN1, SPTBN1, SPTSSA, SQSTM1, SRGAP3, SRGN, SRI, SRPX, SRPX2, SRSF2, SRSF3, SRSF5, SRSF7, SSBP2, SSPN, SSR2, SSTR2, ST3GAL1, ST3GAL4, ST3GAL5, STARD4, STAT1, STAT2, STAT3, STC1, STEAP1, STEAP4, STK17A, STK17B, STK38, STK38L, STMN3, STOM, STON1, STRA6, STXBP5, STXBP6, SUGCT, SULF1, SULF2, SUMO3, SURF4, SUSD5, SVEP1, SVIL, SYAP1, SYF2, SYNE1, SYNE2, SYNGR2, SYNJ2, SYNM, SYNPO, SYNPO2, SYPL1, SYTL2, TAB2, TAC1, TACC1, TACSTD2, TAF1D, TAGLN, TAMALIN, TANC2, TAPBP, TBC1D1, TBX2, TBX3, TCEA3, TCF12, TCF15, TCF4, TCIM, TCN2, TCP1, TEAD1, TENM3, TENT5A, TESC, TFAP2A, TFAP2B, TFAP2C, TFDP2, TFPI, TFPI2, TGFB1, TGFB1I1, TGFB3, TGFBI, TGFBR1, TGFBR2, TGFBR3, TGIF1, TGM2, THBD, THBS1, THBS2, THBS4, THRAP3, THSD4, THY1, TIAM2, TIMP1, TIMP2, TIMP3, TINAGL1, TIPARP, TJP2, TKT, TLE4, TLN1, TM4SF1, TM9SF3, TMBIM4, TMED10, TMED3, TMED9, TMEM100, TMEM119, TMEM130, TMEM165, TMEM167A, TMEM176A, TMEM176B, TMEM204, TMEM248, TMEM256, TMEM258, TMEM263, TMEM38B, TMEM43, TMEM47, TMEM50A, TMEM59, TMEM97, TMEM98, TMEM9B, TMSB10, TMSB4X, TMT1A, TMTC2, TMX4, TNC, TNFAIP2, TNFAIP3, TNFAIP6, TNFAIP8, TNFRSF10D, TNFRSF11B, TNFRSF12A, TNFRSF19, TNFRSF6B, TNFSF10, TNFSF11, TNN, TNS1, TNS2, TNS3, TNXB, TOMM7, TOP1, TP53BP2, TP53I13, TPBG, TPI1, TPM1, TPM2, TPM3, TPM4, TPPP3, TPST1, TPT1, TRA2B, TRAF5, TRAK1, TRAM1, TRAPPC1, TRIB1, TRIP6, TRMT9B, TRNP1, TRPC6, TRPS1, TSC22D1, TSC22D2, TSC22D3, TSHZ2, TSHZ3, TSKU, TSPAN11, TSPAN12, TSPAN14, TSPAN18, TSPAN3, TSPAN4, TSPAN8, TSPO, TSPYL2, TTC19, TTC3, TTLL7, TUBA1A, TUBA1B, TUBA1C, TUBB, TUBB2A, TUBB2B, TUBB3, TUBB4B, TUSC1, TWIST1, TWIST2, TXN, TXNDC5, TXNIP, TXNRD1, TYMP, UACA, UAP1, UBA2, UBA52, UBB, UBC, UBE2E2, UBE2S, UBL3, UBL5, UBTD2, UBXN1, UBXN4, UCHL1, UGCG, UGDH, UNC5B, UQCR11, UQCRB, UQCRH, USP12, USP53, UTRN, VAMP5, VASN, VASP, VAT1, VCAM1, VCAN, VCL, VDAC2, VDR, VEGFA, VEGFB, VEGFD, VGLL4, VIM, VIT, VKORC1, VLDLR, VMP1, VPS28, VSIR, WARS1, WASF2, WBP1L, WDR1, WDR86, WFDC1, WIF1, WIPF1, WLS, WNK1, WNT11, WNT2B, WNT5A, WNT5B, WNT6, WSB1, WTAP, WTIP, WWTR1, XBP1, XPC, YBX1, YBX3, YES1, YIF1A, YPEL3, YWHAB, YWHAH, ZBED1, ZBTB16, ZBTB20, ZBTB21, ZC3H12A, ZC3HAV1, ZCCHC24, ZEB1, ZEB2, ZFAND2A, ZFAND5, ZFHX3, ZFHX4, ZFP36, ZFP36L1, ZFP36L2, ZHX1, ZMIZ1, ZNF106, ZNF207, ZNF22, ZNF331, ZNF503, ZNF521, ZNF703, ZNF704, ZNF827, ZSWIM6
